Paper: PMC10986133
Gene lists read by software from the paper's tables and supplementary files (Rummagene). Names were converted to human gene symbols, whatever the organism studied; row order is not kept.

Column: 12935_2024_Article_3316.nxml-Table_1-Primary_antibody
Genes (9): SPP1, EEF1A1, GAPDH, ACTA1, BMP2, SLC25A20, H6PD, HADHA, TXNIP
